Source: Rummagene, which extracts columns of genes from supplementary tables. Genes are given as human symbols even where the study used another organism, and not in the table's order.

Genes (8): MYH11, LRG1, HBB, AHSG, GC, TTR, CP, ORM1
Column: v1.xml-Table_2-GeneSymbol

Paper: PMC3637028
